Gene lists read by software from the paper's tables and supplementary files (Rummagene). Names were converted to human gene symbols, whatever the organism studied; row order is not kept.

Genes (15): ACE2 APOL1 CAMSAP1 CCL2 CEBPA COL5A3 DICER1 IL13RA1 IL6 IL6R PBRM1 SOCS1 TLR4 TRAF6 ZMYM5
Column: main.nxml--Target
Caption: Some of the most relevant implications of miRNAs in COVID-19 infection are described in **Table 1**  miRNAs involved in SARS-CoV-2 infection, with relevant in vivo or in vitro evidenceEXOC7, RAD9A, and TFE3ACO1, BCAS1, BNIP3L, CLDN10, DMBX1, and SNCAACE2IL-6S proteinAPOL1TLR-4Neuropilin-1IL13RA1-PB1VEGFA and SPARCCOL5A3ZMYM5CAMSAP1DICER1NF-κBIL-6RCCL2IL-12p53Stat3TRAF6CEBPASOCS1PPARS

Paper: PMC8590742
